Paper: PMC12354618
Source: Rummagene, which extracts columns of genes from supplementary tables. Genes are given as human symbols even where the study used another organism, and not in the table's order.

Column: Table1.docx-0-Cytokine
Genes (5): IL10, IL15, IL2, IL4, IL5
